Paper: PMC5362427
Source: Rummagene, which extracts columns of genes from supplementary tables. Genes are given as human symbols even where the study used another organism, and not in the table's order.

Column: oncotarget-08-14576.nxml--Genes
Caption: 1 h. The primary antibodies were as follows: UCHL1 (AbD Serotec), GFRA1 (Santa Cruz), GPR1**2**  The antibodies used for immunostaining and Western blotsUCHL1GFRA1GPR125WB:1:100IHC:1:100VASACK18CK8AFPALBAATCYP1A2PCNAVWFDESMINVIMENTINACTBAlexFlour488AlexFlour594AlexFlour647HRP-conjugated IgG
Genes (7): ACTB ADGRA3 GFRA1 MAGEA4 RET UCHL1 ZBTB16

Column: oncotarget-08-14576.nxml--Antibodies
Genes (12): ACTB ADGRA3 AFP ALB CYP1A2 DDX4 GFRA1 KRT8 PCNA SERPINA1 UCHL1 VWF
